Gene lists read by software from the paper's tables and supplementary files (Rummagene). Names were converted to human gene symbols, whatever the organism studied; row order is not kept.

Genes (19): CACTIN, FBXL17, FLT3LG, HLA-B, HOMER3, IPO7, NPHP4, PRKD3, PTPN22, RNF149, RNF19A, SBNO2, STAU2, TMEM71, TMOD3, TNRC6C, TPM4, ZBTB44, ZDHHC24
Column: 12891_2024_Article_8171.nxml-Table_3-Host_gene

Genes (10): ATM, CBLB, FBXL4, HECTD1, HERC1, HERC4, RNF19A, SETD2, UBE3C, XPO1
Column: 12891_2024_Article_8171.nxml-Table_4-MCC

Genes (10): ATM, ATRX, KAT6A, KMT2C, NF1, NUP98, SETD2, SMC1A, TPR, XPO1
Column: 12891_2024_Article_8171.nxml-Table_4-MNC

Genes (10): ATM, ATRX, CD44, COPB1, HSPA4, KMT2C, NUP98, SETD2, TPR, XPO1
Column: 12891_2024_Article_8171.nxml-Table_4-Degree

Genes (10): ATM, ATRX, HSPA4, KAT6A, KMT2C, NUP98, SETD2, SMC1A, TPR, XPO1
Column: 12891_2024_Article_8171.nxml-Table_4-EPC

Paper: PMC11796104
